Paper: PMC6234097
Source: Rummagene, which extracts columns of genes from supplementary tables. Genes are given as human symbols even where the study used another organism, and not in the table's order.

Column: v1.xml-Table_2-Characteristic
Genes (33): AKT2, APC, ARID1A, AURKA, BRAF, BRCA2, CBL, CCND1, CCNE1, CDKN2A, DNMT3A, EGFR, ERBB2, FGF19, FGF3, FGF4, KRAS, LYN, MCL1, MET, MYC, NF1, NOTCH1, PDGFRA, PIK3CA, PTEN, RB1, SMAD4, SRC, TERT, TOP1, TP53, ZNF703

Column: v1.xml-Table_3-Unnamed_0
Genes (12): AKT2, AURKA, CBL, CCNE1, KRAS, LYN, MCL1, MYC, SMAD4, SRC, TOP1, ZNF703
